Paper: PMC10721257
Gene lists read by software from the paper's tables and supplementary files (Rummagene). Names were converted to human gene symbols, whatever the organism studied; row order is not kept.

Column: jciinsight-8-172449-s309.xlsx-S2B-CD8_T_cell_markers_quantification
Caption: Supporting data values
Genes (12): CD8A, CTLA4, GZMB, HAVCR2, IFNG, KLRC1, LAG3, PDCD1, PRF1, SIGLEC9, TIGIT, TNF

Column: jciinsight-8-172449-s309.xlsx-S2C-CD4_T_cell_markers_quantification
Caption: Supporting data values
Genes (6): BCL6, CD4, FOXP3, GATA3, RORC, TBX21

Column: jciinsight-8-172449-s309.xlsx-S2D-CD4_T_cell_markers_quantification
Caption: Supporting data values
Genes (7): CD4, IFNG, IL13, IL17A, IL21, IL5, TNF
